Paper: PMC2895593
Gene lists read by software from the paper's tables and supplementary files (Rummagene). Names were converted to human gene symbols, whatever the organism studied; row order is not kept.

Column: 1471-2350-11-95.nxml--Wild_type
Caption: same column, Lys728Arg should be replaced by Gln849Leu. The corrections are shown in Table **1**  Corrections to Table two "Epidermal growth factor receptor and K-ras mutations"AAGCAGGCAGGTGGCGTAGACTGT
Genes (5): GCA, GGCT, GLS, ITGA2B, MPG
